Gene lists read by software from the paper's tables and supplementary files (Rummagene). Names were converted to human gene symbols, whatever the organism studied; row order is not kept.

Genes (26): ABL1 ABL2 AKT1 AKT2 AKT3 AURKA AURKB BLK CAMKK1 CAMKK2 DDR1 DDR2 EPHA1 FGFR2 FLT1 JAK1 JAK2 JAK3 NTRK2 NTRK3 PAK1 PIM1 PIM2 PTK2 SRC TYK2
Column: cancers-12-03412.nxml--Kinase
Caption: tested kinase inhibitory activity of IST5 in two custom-tailored panels including 54 relevant kinases (**Table 1**)  Inhibitory activity of IST5 (1 µM) against a panel of 54 kinasesAXLFYNLCKIGF1RIKKeINSRITKLYNMETMLK1MLK3MSK2MUSKp38gPDGFRAPDGFRBPLK4PYK2SLKSYKTBK1TIE1TNK2PYK1VEGFR2YES1CAMK1D

Genes (24): AXL CAMK1D FYN IGF1R INSR ITK KDR LCK LYN MAP3K11 MAP3K9 MET MUSK PDGFRA PDGFRB PLK4 PTK2B RPS6KA4 SLK SYK TBK1 TIE1 TNK2 YES1
Column: cancers-12-03412.nxml--Kinase_1

Paper: PMC7724566
